Paper: PMC9524307
Gene lists read by software from the paper's tables and supplementary files (Rummagene). Names were converted to human gene symbols, whatever the organism studied; row order is not kept.

Column: 43032_2022_Article_1093.nxml--Unnamed_0
Caption: infants, ten proteins had a positive association with infant birth weight and BWSDS (Table **3**)  Maternal early mid-pregnancy blood-based proteins associated with infant birth size, female and male infants analyzed separatelyBiomarkerFemales (n = 428)MMP-12GDF-2PRSS8SORT1ADMIL-1raLEPACE2TMTNFRSF11AMales (n = 429)PAPP-A
Genes (9): ACE2, SORT1, TNFRSF11A, LEP, ADM, PAPPA, MMP12, IL1RN, PRSS8

Column: 43032_2022_1093_MOESM1_ESM.docx-0-Abbreviation
Caption: unit in log2 scale. A high protein value corresponds to a high protein concentration [2**1**]  Supplementary file1 (DOCX 34 KB)
Genes (71): CEACAM8, TF, BOC, PRSS27, PRELP, TNFRSF10A, CD4, KITLG, PARP1, HMOX1, AGRP, PTX3, TEK, CCL17, VEGFD, DECR1, NPPB, CD40LG, PRSS8, ADM, IL18, XCL1, SELPLG, PDCD1LG2, THPO, MERTK, PAPPA, ADAMTS13, SORT1, TNFRSF13B, SLAMF7, THBS2, TNFRSF11A, SRC, CCL3, MARCO, MMP7, IL16, IL17D, CTSL, CA5A, ACE2, IKBKG, HAO1, LEP, ANGPT1, MMP12, TNFRSF10B, IL6, SOD2, STK4, IL36R, GLO1, HAVCR1, IL1RN, DCN, CTRC, CXCL1, IL27, VSIG2, FABP2, IL4R, AMBP, LPL, CD84, SPON2, IDUA, ITGB1BP2, REN, TGM2, SERPINA12

Column: 43032_2022_1093_MOESM1_ESM.docx-1-Unnamed_0
Caption: unit in log2 scale. A high protein value corresponds to a high protein concentration [2**1**]  Supplementary file1 (DOCX 34 KB)
Genes (62): LEP, BOC, PRSS27, CD4, VSIG2, TNFRSF11A, STK4, SOD2, MERTK, TNFRSF10B, IL17D, TGM2, TNFRSF13B, MARCO, IL1RN, IL36R, IL6, SRC, XCL1, CXCL1, CD40LG, AGRP, SELPLG, HAO1, IL27, HMOX1, VEGFD, KITLG, THBS2, SERPINA12, TNFRSF10A, PDCD1LG2, IL16, CTRC, DCN, PTX3, GLO1, TEK, CCL17, ANGPT1, IL18, HAVCR1, CTSL, SLAMF7, PRELP, REN, LPL, ADAMTS13, CCL3, CEACAM8, AMBP, MMP7, IDUA, CD84, SPON2, IL4R, FABP2, PARP1, TF, IKBKG, THPO, DECR1

Column: 43032_2022_1093_MOESM1_ESM.docx-2-Unnamed_0
Caption: unit in log2 scale. A high protein value corresponds to a high protein concentration [2**1**]  Supplementary file1 (DOCX 34 KB)
Genes (8): PRSS8, TNFRSF11A, MMP12, IL1RN, ACE2, SORT1, LEP, PAPPA
